Paper: PMC10839017
Gene lists read by software from the paper's tables and supplementary files (Rummagene). Names were converted to human gene symbols, whatever the organism studied; row order is not kept.

Column: DataSheet_1.docx-0-Gene_Symbol
Genes (8): INS, ONECUT1, MKI67, NKX6-1, CASP8, ACTB, TMEM219, PDX1
